Paper: PMC5148031
Gene lists read by software from the paper's tables and supplementary files (Rummagene). Names were converted to human gene symbols, whatever the organism studied; row order is not kept.

Column: pone.0167858.s004.xlsx-S4-Unnamed_1
Caption: from 2.1 to 390 and 25 in IBxDU pigs (FC from 2.2 to 88.4) (**S4 Table**)  Differentially expressed genes conditional on genetic type (Iberian (IB) vs Duroc X Iberian (IBxDU)) at birth and at growth.(XLSX)  Click here for additional data file
Genes (190): AATF ABCG1 ABRA ACHE ADAMTS8 ADORA1 AHNAK ALOX12B ANKDD1B ANKRD1 ANKRD2 ARHGEF37 ART5 ASB4 ASB5 ATCAY AZIN1 AZU1 BGLAP BRICD5 CACNG7 CACYBP CCDC71L CCT4 CCT8 CD177 CDH2 CDKL3 CERS6 CHORDC1 CIART CLCA2 CLDN4 CLDN7 CNN1 COL9A1 COL9A2 COLQ CREB1 CRYAB CSKMT CSRNP1 CSRP3 CTF1 CTPS1 CTSF CTSL CYRIB CYSRT1 DDIT4L DLK2 DNAJA1 DNAJA4 EIF3J EIF4E ELANE ENAH EPB42 EPHB2 EPHX1 ERMAP ERVW-1 FBXO32 FLNC FOS FOXO3 FXN GALNT5 GANC GATA1 GCK GDF5 GIPC2 GLUL GPATCH4 GPT2 GPX2 HBE1 HBEGF HBM HERC4 HIF3A HIRA HOOK2 HSP90AA1 HSP90B1 HSPA2 HSPA4 HSPA4L HSPA5 HSPB1 HSPD1 HSPH1 IGDCC4 IL6R ITIH3 ITIH4 KCNH2 KLF1 KLHL38 KRT25 LOXL4 LRIG1 LRP4 LRRN1 LTF MAFF MAK16 MANF MAP4K2 MATN1 MATN3 MMP9 MOXD1 MPO MYH10 MYH9 NCLN NDUFAF4 NFATC1 NFE2 NIP7 NLE1 NME1 NPM3 NUCB2 NUDT17 NUMA1 P4HA2 PAK1IP1 PDLIM3 PDZRN4 PER1 PFN2 PGLYRP1 PGP PLCD1 PLEKHF1 PNPLA2 POLR3D PRG4 PRSS8 PRTN3 PSAT1 PUS7L PVALB PVR RAMP1 RASSF9 RBM19 RETN RETREG1 RFX7 RHAG RNF128 RNF150 RPF2 RRP15 S100A12 S100A8 S100A9 SDF2L1 SEC14L1 SHQ1 SLC16A8 SLC2A4 SLC38A3 SLC4A1 SMS SNRPD1 SPATA6L SPTA1 TEKT1 TEX12 TFRC THSD4 TMEM33 TMEM52 TNFAIP8 TP63 TPD52L1 TRAFD1 TRIM63 TXNRD1 ULK1 VASH2 VGLL2 WDR46 ZFAND2A ZNF385B

Column: pone.0167858.s004.xlsx-S4-Unnamed_7
Genes (71): ACOT13 ADAMTS8 ANXA8 ART5 ASB5 ATF5 BIVM C1orf50 C3 CD4 CDC14A CELA2A CHRDL2 CHRNG CLCA1 CNTFR CRP CTSF CYP1A1 DDC E2F3 ERVW-1 FREM2 FRMD4B G0S2 GPT2 GRIFIN GSTM3 H3-3B HDAC9 HEBP2 HOXD1 KCNH2 KCNH6 KCNN1 KRT19 KRT8 LIPC LRTM1 MAL METTL27 MGST2 MMRN2 MPZ MT3 NEU3 NHSL2 NPPC NT5DC3 OAS1 OLFM1 PHGDH PLIN2 PON3 POSTN PSAT1 PSPH PYURF RARS2 RASSF9 RBP5 RGN SLC26A7 SNCA SNCG SOWAHB SPRY3 TNFRSF11B TOMM34 TP63 ZNF704

Column: pone.0167858.s011.xlsx-S11-S11_Table_-_RNA_Seq_and_qPCR_differential_expression_results_and_correlation_coefficient_r_between_the_two_used_methodologies
Caption: by qPCR in all the available samples. All of them were validated by qPCR (**S11 Table**)  RNA-Seq and qPCR validation results and correlation coefficient (r) between the two used methodologies(XLSX)  Click here for additional data file
Genes (5): ADAMTS8 ALDH2 HDAC9 MTUS2 SIM1

Column: pone.0167858.s003.xlsx-S3-S3_Table_-_Transcription_factors_affecting_Longissimus_dorsi_gene_expression_differences_between_newborn_and_growing_Iberian_pigs
Caption: were identified following the RIFs approach and 344 were found DE between developmental stages (**S3 Table**)  Transcription factors affecting Longissimus dorsi gene expression differences between newborn and growing Iberian pigs.(XLSX)  Click here for additional data file
Genes (567): ACTL6A ACTN2 ADNP AEBP1 AEBP2 AFF4 AGT AIP AMH ANGPT1 ANKRD1 AR AREG ARHGAP35 ARID4B ARID5B ARNT ARNT2 ATF2 ATF3 ATF4 ATF5 ATF6B ATF7IP ATN1 BACH1 BARX2 BATF3 BAZ1A BCL6B BCOR BDNF BHLHE40 BMP10 BMP15 BRD2 BRD8 CAMTA2 CARM1 CBX4 CBX7 CBX8 CCN2 CCN5 CCNE1 CDIP1 CDK7 CDKN2A CEBPA CELF1 CENPK CERS2 CERS4 CHD1 CHRAC1 CIAO1 CITED1 CITED2 CLOCK CNOT4 COPS2 COPS5 CREB1 CREB3 CREB3L1 CREB3L4 CREBBP CREBZF CREM CSDE1 CSRP2 CSRP3 CTNNB1 CUX1 CUX2 DBX1 DDX17 DEAF1 DKK1 DLX4 DMRT2 DMTF1 DNAJC2 DPF2 DTX4 E2F1 E2F2 E2F4 E2F5 E2F8 EBF1 EBF3 EDF1 EGR1 EGR2 EIF2S1 EIF4E EIF4G1 ELF4 ELK1 EN1 EP300 EPAS1 ERG ESRRB ETV4 ETV7 EZH1 FGF1 FGF19 FGF2 FGF4 FHL2 FLI1 FOS FOSB FOSL1 FOSL2 FOXK2 FOXM1 FOXN3 FOXO1 FOXO3 FOXO4 FOXP3 FOXP4 GABPA GABPB1 GATA1 GATA2 GATA3 GATA6 GDF2 GDF9 GDNF GH1 GLI1 GLI2 GLI4 GMNN GPBP1 GPS2 GTF2F1 GTF2IRD1 GULP1 GZF1 H2AX HAND2 HBEGF HCFC1 HDAC10 HDAC2 HDAC3 HDAC5 HDAC6 HDAC8 HELLS HEY1 HGF HIF1A HINFP HIRA HLX HMGA1 HMGB2 HNF1A HNF1B HNF4A HOPX HOXA10 HOXA3 HOXA4 HOXA5 HOXA6 HOXA9 HOXB2 HOXB3 HOXB4 HOXB7 HOXC4 HOXD1 HOXD10 HOXD3 HOXD4 HOXD8 HOXD9 HSF1 HSF2 HSF4 HTT ICMT ID1 ID2 ID3 IGF2 IGF2BP1 IKZF1 IKZF2 ING1 ING4 INHBA INHBB INO80 IRF1 IRF4 IRF6 IRF7 IRX3 JAG1 JARID2 JMJD4 JUN JUNB JUND KAT5 KAT7 KCNIP3 KDM3B KDM5A KITLG KLF1 KLF15 KLF2 KLF4 KLF5 KLF9 KMT2A KMT2D L3MBTL2 LDB1 LEF1 LEP LHX6 LMCD1 LTBP4 LYL1 MAF MAFG MAFK MAX MBD2 MBD3 MECOM MECP2 MED1 MED27 MED30 MED7 MEF2C MEF2D MEIS3 MEN1 MLX MLXIP MLXIPL MORF4L1 MRTFA MRTFB MSL3 MSX1 MTA1 MTPN MYB MYBBP1A MYBL2 MYC MYCBP MYCN MYOCD MYOD1 MYOG MYSM1 MYT1 MZF1 NACA NCOA1 NEUROG1 NEUROG3 NFAT5 NFATC2 NFATC4 NFE2 NFE2L2 NFIA NFIB NFIL3 NFKB2 NFKBIA NFYA NFYB NFYC NKX2-1 NKX2-3 NKX3-1 NOG NOTCH1 NOTCH3 NOTO NPM1 NR0B2 NR1H2 NR1H3 NR2C1 NR6A1 NRF1 NRG1 NRG2 NSD1 NUFIP1 NUPR1 ONECUT1 OSR2 PAX1 PAX3 PAX7 PBX2 PBX3 PDGFB PDGFC PDX1 PEG3 PEX14 PFDN5 PHC1 PIAS1 PIR PITX2 PITX3 PLAG1 PLAGL1 PML POU2F1 POU5F1 PPARA PPARG PPARGC1A PPARGC1B PRDM10 PRDM11 PRDM5 PROX1 PRRX2 PSIP1 PSMC2 PSMC3 PSMC5 PTF1A PTTG1 PURA PUS1 RARA RARG RB1 RBAK RBCK1 RELA RFX1 RFX5 RFX7 RIPK3 RNF14 RNF2 RNF4 RORA RPS14 RUNX2 RUVBL1 RUVBL2 RXRB RXRG SAMD4A SAP30BP SATB1 SCML2 SF1 SIM1 SIN3A SIN3B SIRT1 SIX1 SIX2 SIX4 SIX5 SIX6 SKIL SMAD1 SMAD3 SMAD4 SMAD5 SMAD6 SMAD7 SMAD9 SMARCA1 SMARCA2 SMARCA4 SMARCA5 SMARCAD1 SMARCB1 SMARCD1 SMARCD3 SMARCE1 SNAI1 SOX1 SOX10 SOX11 SOX13 SOX15 SOX17 SOX2 SOX3 SOX7 SOX9 SP1 SP100 SP3 SP4 SPDEF SPI1 SREBF1 SREBF2 SRF SS18 STAT3 STAT4 STAT5A SYCP3 TADA1 TAF4 TAF5L TBX15 TBX18 TBX3 TBX5 TBXT TCF3 TCF4 TCF7L1 TCF7L2 TDP2 TEAD1 TEAD3 TEAD4 TFAP2A TFDP1 TFEB TGFA TGFB1 TGFB2 THAP11 THAP3 THAP7 THAP9 THRA TIAL1 TMF1 TP53 TP63 TP73 TRIB3 TRIM32 TRIP11 TRRAP TSC22D2 TTF1 TUB TULP3 TWIST1 TWIST2 UBE2L3 UBP1 USF1 USF2 USP21 USP27X VHL VPS72 WDHD1 WT1 WWTR1 XBP1 YAP1 YBX3 YY1 ZBED5 ZBTB16 ZBTB24 ZBTB44 ZBTB48 ZBTB7B ZEB1 ZFP62 ZFP64 ZFP92 ZHX1 ZIC1 ZIC3 ZIC4 ZKSCAN1 ZKSCAN8 ZMIZ2 ZNF112 ZNF133 ZNF134 ZNF148 ZNF154 ZNF165 ZNF174 ZNF182 ZNF202 ZNF212 ZNF217 ZNF25 ZNF263 ZNF268 ZNF274 ZNF287 ZNF32 ZNF333 ZNF335 ZNF382 ZNF384 ZNF397 ZNF410 ZNF423 ZNF451 ZNF473 ZNF484 ZNF501 ZNF502 ZNF516 ZNF567 ZNF572 ZNF576 ZNF585B ZNF605 ZNF606 ZNF618 ZNF629 ZNF652 ZNF653 ZNF655 ZNF662 ZNF664 ZNF672 ZNF674 ZNF687 ZNF689 ZNF696 ZNF7 ZNF740 ZNF75D ZNF770 ZNF777 ZNF786 ZNF789 ZNF792 ZNF827 ZNF829 ZNF839 ZNF846 ZNF85 ZNF91 ZSCAN12 ZSCAN26 ZSCAN4 ZSCAN9 ZXDC

Column: pone.0167858.s010.xlsx-S10-S10_Table_-_Transcription_factors_affecting_differences_in_gene_expression_between_Longissimus_dorsi_and_Biceps_Femoris_muscles_from_Iberian_pigs_at_birth
Caption: were identified following the RIFs approach and 10 were found DE between developmental stages (**S10 Table**)  Transcription factors affecting differences in gene expression between Longissimus dorsi and Biceps femoris muscles from Iberian pigs at birth.(XLSX)  Click here for additional data file
Genes (341): ACTN2 AEBP2 AGT AIRE ANGPT1 ANKRD1 ARID2 ARID5A ARID5B ARNT2 ASXL1 ATF2 ATF3 ATF4 ATF7 ATN1 BACH1 BACH2 BARX2 BCL11A BHLHE40 BMP2 BMP4 BMP7 BRD2 BTC CBFB CDX1 CEBPA CEBPB CEBPD CEBPE CEBPG CITED1 CITED2 CNOT3 COMMD3-BMI1 COPS5 CREB3 CREB3L1 CREB3L2 CREB3L4 CREBBP CREM CRYM CTNNB1 CUX1 DBX1 DKK1 DLX3 DLX5 DNAJB6 DNMT3B E2F1 EDF1 EEF1D EGF EGR1 EGR2 EHF ELF3 ELF4 ELK1 ERG ETS1 ETS2 ETV3 ETV4 EZH2 FGF13 FGF16 FGF2 FGF3 FGF7 FHL2 FHL5 FLI1 FOS FOSB FOSL1 FOSL2 FOXI1 FOXL2 FOXM1 FOXO4 FOXP4 GABPA GABPB1 GATA1 GATA2 GATA3 GATA4 GATA6 GDF2 GDF7 GDNF GFI1 GH1 GHRL GLI1 GLI2 GLIS1 GPS2 GRN GTF3A GZF1 HDAC1 HDAC10 HDAC2 HDAC3 HDAC9 HELLS HES1 HEY1 HEY2 HGF HIF3A HIVEP2 HJURP HLX HMGB1 HNF4G HOXA10 HOXA11 HOXA9 HOXB1 HOXB3 HOXB4 HOXB7 HOXB9 HOXC4 HOXC8 HOXC9 HOXD10 HOXD13 HOXD4 HOXD8 HOXD9 HTT ID1 ID2 IFI16 IGF1 IKZF1 IKZF2 ING2 IRX3 IRX4 ISL1 JMJD1C JUN JUNB JUND JUP KAT5 KDM3A KITLG KLF1 KLF2 KLF4 KLF5 KMT2A KMT2B KMT2C LDB1 LEF1 LEP LMX1A LMX1B MBD2 MED1 MEF2C MEF2D MEN1 MPND MRTFA MRTFB MSTN MSX2 MTA1 MTF1 MTPN MXD1 MXD3 MYB MYBBP1A MYBL2 MYC MYOCD NCOR1 NFAT5 NFATC1 NFATC3 NFE2 NFKB2 NFKBIA NFXL1 NFYA NFYB NKX2-1 NKX3-1 NOG NOTCH1 NPM1 NR0B2 NR1I3 NR2C1 NR2F1 NR4A3 OGN OSTF1 OTX2 PAX3 PAX6 PBX3 PCBD1 PDGFB PEG3 PGF PHC1 PHF1 PIAS3 PITX3 PML POU3F1 POU4F1 POU5F1 PPARD PPARGC1A PPARGC1B PRDM1 PROX1 PRRX1 PTF1A RBPJ RBPJL RCOR1 RCOR2 RELA RELB RFX1 RNF2 RREB1 RUNX1 RUNX1T1 RUNX2 RUNX3 SIM1 SIN3A SIX2 SIX5 SIX6 SKIL SMAD1 SMAD2 SMAD3 SMAD4 SMARCAD1 SMARCB1 SMARCD3 SNW1 SOX15 SOX8 SOX9 SP1 SP140 SP3 SP7 SPEN SPI1 SRF SS18 SSBP2 SSBP3 STAT2 STAT3 STAT5A STAT5B SUPT4H1 TAF4 TAF4B TAL1 TBX21 TCF3 TCF4 TCF7L2 TDP2 TEAD3 TFCP2 TGFB1 TGFB2 TGFB3 THAP3 THRA TIAL1 TP53BP2 TP63 TRIM28 TRIM5 TRPS1 TWIST1 UBP1 USF1 USF2 VEGFA VEGFD VEZF1 WDHD1 WWTR1 YAP1 YBX3 YY1 ZBED6 ZBTB11 ZBTB16 ZBTB2 ZBTB33 ZBTB44 ZFHX3 ZFP36 ZHX1 ZIC1 ZIC3 ZIC4 ZNF219 ZNF281 ZNF283 ZNF287 ZNF32 ZNF350 ZNF366 ZNF45 ZNF516 ZNF584 ZNF606 ZNF652 ZNF689 ZNF697 ZNF70 ZNF77 ZNF787

Column: pone.0167858.s007.xlsx-S7-Unnamed_1
Caption: and IBSP, ZIC1 and MMP13 (upregulated in LD muscle) showed the largest expression differences (**S7 Table**)  Differentially expressed genes conditional on muscle (Biceps femoris (BF) vs Longissimus dorsi (LD)).(XLSX)  Click here for additional data file
Genes (106): ACTG2 ADAM23 AKAP19 AKR1C4 ATP5MF AZU1 BGLAP C4A CA3 CAMP CASQ2 CD177 CILP CILP2 CIT CLEC4G CLU CNMD COL11A1 COL11A2 COL19A1 COL9A1 COL9A2 COMP CPXM2 CRABP1 CXCL13 DBX1 DIO2 DUSP5 EDN1 ELANE EPB42 ERVW-1 FAM43B FGF21 FMOD FOLH1 HBE1 HOXA10 HOXA11 HOXB4 HOXC6 HOXC8 HOXD9 HS3ST3A1 HS3ST3B1 IBSP IL33R ITGA4 KCP LBX1 LTF MARCO MMP13 MMP9 MPO MYH7 MYOC NAALAD2 NFE2 NPTX2 NXNL1 OTOR OXTR PAQR9 PCDH15 PGLYRP1 PRKAG3 PRMT8 PRR32 PRTN3 PRUNE2 PVALB RASGRP1 RBP5 RETN RPL18 RSPO3 S100A12 S100A8 S100A9 SBK2 SCN2A SDCBP2 SELP SHOX2 SIM1 SLC4A1 SLC6A12 SLC6A13 SLIT2 SLITRK2 SPP1 ST8SIA2 STAC2 TECRL TLL2 TNC TNMD TNNI1 TNNT1 TOGARAM2 ZIC1 ZIC3 ZIC4
